Paper: PMC11563688 (part 10 of 11)
Gene lists read by software from the paper's tables and supplementary files (Rummagene). Names were converted to human gene symbols, whatever the organism studied; row order is not kept.

Column: jci-134-173448-s017.xlsx-EC4-gene
Genes (1315): AAMP ABCC5 ABCF1 ABCG2 ABHD16A ABHD17A ABI3BP ABRACL ACADM ACAP2 ACBD3 ACE ACO2 ACTB ACTN1 ACTR2 ACVRL1 ADAM15 ADCY4 ADGRE5 ADGRF5 ADH1A ADH7 ADSS2 AEBP1 AFAP1L2 AFDN AGFG1 AHCTF1 AHNAK AHSA1 AIDA AKAP8 AKAP9 AKR1A1 ALDH2 ALKBH5 ALYREF AMFR AMOTL2 ANAPC1 ANAPC16 ANGEL2 ANKRD11 ANKRD13C ANKRD16 ANKRD17 ANKRD33B ANP32A ANP32E ANXA2 ANXA3 AP1G1 AP2B1 AP2S1 AP3D1 AP3M1 APH1A APH1B APOE APPBP2 APPL1 AQP1 ARAF ARB2A ARCN1 ARF1 ARF4 ARF5 ARGLU1 ARHGAP17 ARHGAP23 ARHGAP31 ARHGEF10 ARHGEF12 ARHGEF15 ARHGEF2 ARID2 ARID5B ARIH1 ARL3 ARL4A ARL6IP4 ARPC1B ARPC3 ARPC4 ARPC5 ASAH1 ASCC3 ASXL1 ATAD2B ATF2 ATF4 ATF7IP ATP11B ATP11C ATP1A1 ATP1B3 ATP2A3 ATP5F1C ATP5F1D ATP5IF1 ATP5MC1 ATP5MC2 ATP5MC3 ATP5PO ATP6AP2 ATP6V0A1 ATP6V0E1 ATP6V1F ATP6V1G1 ATP8B1 ATXN2L AURKAIP1 AUTS2 B2M BACE2 BAG1 BCAP29 BCAS2 BCCIP BCL2L1 BCL6B BET1L BGN BIRC6 BLOC1S1 BLTP3B BMP4 BPGM BPNT2 BRAF BRD1 BRD2 BRD8 BRI3 BRK1 BSG BST2 BTBD3 BTG1 BUB3 BZW1 C1QA C2CD2 CALD1 CALU CAMK1 CAMK2D CAMK4 CAPNS1 CAPZA2 CARD19 CAV1 CAV2 CAVIN2 CBFA2T3 CBX6 CCAR1 CCDC186 CCDC47 CCDC80 CCDC82 CCDC88A CCM2L CCN1 CCN2 CCND3 CCSER2 CCT3 CCT8 CD164 CD200 CD302 CD34 CD74 CD81 CD82 CD9 CDC14A CDC37L1 CDC42 CDC42EP5 CDC5L CDH13 CDK11B CDK8 CDKN1A CDKN1B CEACAM1 CEBPG CEBPZ CELF1 CELF2 CEMIP2 CENPT CEPT1 CERS2 CFH CFL2 CFLAR CGGBP1 CHCHD1 CHCHD7 CHD4 CHD6 CHMP2A CHPT1 CHSY1 CIRBP CISD2 CITED2 CLCN3 CLCN4 CLDN15 CLDN5 CLEC14A CLEC1A CLEC2D CLIC4 CLIC5 CLK4 CLU CMAS CMIP CMPK1 CNOT6 CNOT6L CNPY2 CNTRL COL14A1 COL18A1 COL1A1 COL1A2 COL4A2 COL4A3 COL4A4 COL5A2 COMMD3 COP1 COPB1 COPS6 COPS8 COQ10B CORO1B CORO1C COX14 COX20 COX8A CPED1 CPNE2 CPNE8 CPQ CPSF6 CR1L CREB1 CREB5 CREBRF CRIM1 CRIP1 CRISPLD1 CRLF2 CRTAP CRY2 CSPP1 CSRP1 CSRP2 CST3 CSTB CTDNEP1 CTDSP2 CTDSPL2 CTSF CTSH CTSL CTSZ CUL1 CWF19L2 CYBA CYFIP1 CYLD CYP1B1 CYTL1 CYYR1 DAB2 DAB2IP DAD1 DAG1 DAP DAZAP1 DAZAP2 DBT DCN DCTN1 DCTN3 DDAH2 DDHD2 DDRGK1 DDX21 DDX3Y DDX46 DDX55 DENND1B DENND4A DGUOK DHX30 DIABLO DIAPH1 DICER1 DIDO1 DLL1 DMD DMTF1 DMTN DMXL1 DNAJA1 DNAJB6 DNM2 DNTTIP2 DOCK6 DOCK9 DOP1B DPM3 DPYSL2 DST DSTN DUSP1 DUSP11 DUSP3 DYNC1LI2 DYNLL1 DYNLL2 DYNLT3 ECE1 ECH1 ECHS1 ECM2 EDN1 EEA1 EGFL7 EGR1 EHBP1L1 EHD1 EHMT2 EI24 EID1 EIF1AX EIF1B EIF3M EIF4E EIF4E2 EIF4G2 EIF4G3 EIF5B EIF6 ELAVL1 ELK3 ELN ELOC ELOF1 EMC1 EMC4 EMCN EMILIN1 EMP1 EMP2 ENPP4 ENY2 EPAS1 EPC2 EPHX1 EPHX2 EPN1 EPN2 ERC1 ERH ERLEC1 ERP44 ESAM ETS2 EVA1B EXOC5 EXT1 EZH1 F2R FABP4 FAM114A2 FAM135A FAM13B FAM193A FAM43A FAR1 FAS FAU FBLIM1 FBLN2 FBLN5 FBXW2 FCF1 FCGRT FGD5 FGFR1 FGFR1OP2 FGFR3 FIP1L1 FIS1 FKBP2 FKBP4 FKBP7 FKBP9 FLNA FLNB FMO2 FMO5 FN1 FNBP1L FNDC1 FNDC3A FOS FOSB FOXC1 FOXN3 FRG1 FRMD4B FTH1 FUCA1 FXR1 FYRD1 FYTTD1 FZD4 G3BP1 GABBR1 GADD45B GADD45G GAPVD1 GAS6 GATA6 GATAD1 GATAD2A GATAD2B GBP4 GCLM GCNT1 GHR GIMAP4 GJA4 GJA5 GJC1 GLO1 GLRX3 GLUD1 GNAQ GNB1 GNG5 GOLGA2 GOLGA7 GPATCH8 GPBP1 GPBP1L1 GPC6 GPR107 GPX4 GRB10 GRB2 GRIA3 GRN GSN GSTM1 GTF2A2 GTF2H5 GTF3C2 GTPBP4 GUK1 H3-3B HADHB HCFC1R1 HDAC1 HDAC2 HDAC7 HERC6 HES1 HEXA HEXB HEY2 HIF1A HIP1 HIPK1 HLTF HMG20B HMGN1 HNRNPA2B1 HNRNPF HNRNPH3 HNRNPK HNRNPL HNRNPR HNRNPUL2 HOXA9 HOXB4 HOXB5 HP1BP3 HSBP1 HSP90AA1 HSP90AB1 HSPA1A HSPA1B HSPA4 HSPA5 HSPB1 HSPG2 HTRA1 HTT HYAL2 ICAM2 ID2 IDH2 IFITM2 IFT20 IGFBP4 IGFBP5 IK IKBIP IKZF5 ILKAP IMPACT IMPDH2 INO80 INPP5A INSIG2 INTS6L IRF1 IRF2BP2 IRF3 IRF6 IST1 ITCH ITGA1 ITGA5 ITGA9 ITGB1 ITGB4 ITM2C ITPR1 ITPR3 ITPRIPL2 JMJD1C JMJD6 JUN JUP KALRN KANK1 KAT2B KAT6B KAZALD1 KCNN4 KDELR1 KDELR2 KDM2A KDM6B KDM7A KIF26A KLF2 KLF3 KLF6 KLHL24 KLHL6 KLK10 KLK8 KMT2D KMT2E KMT5B KNOP1 KPNA4 KRCC1 KRTCAP2 LAMA5 LAMP1 LARP7 LARS2 LASP1 LATS2 LBR LDHA LENG8 LEPROT LGALS1 LGALS8 LGALS9 LGMN LIAS LIMS2 LITAF LMNA LMO4 LPCAT3 LRIF1 LRRC58 LRRFIP1 LSM5 LSM8 LSR LTBP1 LTBP3 LTN1 LUZP1 LY6E LYSMD2 LYST M6PR MACF1 MACROH2A1 MAF1 MAGT1 MAP1B MAP3K1 MAP3K2 MAP4K2 MAP4K4 MAP6 MAP7D1 MARCHF7 MARVELD1 MAT2A MAT2B MATR3 MBNL1 MBNL2 MCAM MCL1 MCMBP MDH1 MDM2 MECOM METAP2 METTL25B METTL5 MFGE8 MGAT1 MGAT2 MGP MIA3 MIER1 MKNK2 MOB1A MOB1B MOCS2 MORF4L1 MPHOSPH8 MPRIP MRPL12 MRPL30 MRPL36 MRPL38 MRPL4 MRPL51 MRPL58 MRPS14 MRPS17 MRPS24 MRPS5 MSANTD2 MSI2 MSL1 MSL2 MSRB3 MTA1 MTARC2 MTUS1 MUSTN1 MXRA7 MYADM MYH10 MYL6 MYLIP MYSM1 N4BP2L2 NAA38 NAALADL2 NAPG NAV1 NBEA NBEAL1 NBR1 NCBP2 NCOA7 NCOR1 NCSTN NDRG1 NDUFA3 NDUFB10 NDUFB4 NDUFB5 NDUFB7 NDUFB9 NDUFS3 NDUFS5 NDUFV2 NDUFV3 NEMF NES NET1 NFE2L2 NFIA NFIC NFIX NHERF2 NHSL2 NIBAN1 NIPA2 NKTR NMT2 NOD1 NONO NOP10 NOP58 NOS1AP NOTCH4 NPC2 NPDC1 NPM1 NPNT NPTN NR1H2 NR2C2 NR3C1 NR4A1 NRIP1 NSD1 NSD2 NSRP1 NTAN1 NTN1 NUAK1 NUCB2 NUDC NUPR1 NUS1 OAT OGA OGDH OGN OSBPL9 OST4 OSTC OTUD4 P3H3 P4HA2 PAICS PAIP2 PAK2 PALLD PAM PARL PARM1 PBX1 PBXIP1 PCBP1 PCDH7 PCDH9 PCSK5 PDCD5 PDCD6IP PDCL3 PDE3B PDGFA PDGFRB PDLIM1 PDLIM2 PDLIM5 PDS5A PDS5B PDZD8 PELI1 PER3 PET100 PFKFB3 PGM2L1 PGM5 PHACTR2 PHB2 PHC3 PHF2 PHF21A PHIP PHKB PI16 PICALM PIEZO1 PIGP PIGT PIK3C2A PIM3 PINK1 PKD1 PKD2 PKHD1L1 PKM PKN3 PKP4 PLA2G5 PLAAT3 PLBD2 PLCB1 PLD1 PLGRKT PLOD3 PLP2 PLPP1 PLXDC2 PLXNA2 PLXNA4 PLXND1 PMEPA1 PNPLA6 PODXL POGZ POLR2B POLR2C POLR2K POLR2M POMP PON2 POSTN PPIC PPIL2 PPP1CA PPP1R11 PPP1R12A PPP1R14B PPP1R2 PPP1R9B PPP2CA PPP2R3A PPP4C PPP4R3A PPP6R3 PRCP PRDX4 PRDX6 PRELID1 PRKAR1A PRKCSH PRP4K PRPF38A PRPF8 PRR13 PRRC2B PRRC2C PSMA2 PSMA4 PSMB10 PSMB3 PSMB4 PSMB7 PSMB9 PSMD1 PSMD11 PSMD12 PSME1 PSME2 PTBP3 PTGES3 PTGIS PTMS PTOV1 PTPN1 PTPRJ PTPRM PTPRR PTTG1 PUF60 PUM2 PURB PXDC1 PXN QRICH1 R3HDM1 R3HDM2 RAB10 RAB11B RAB2A RABEP1 RAD23B RALA RALGAPA1 RAMAC RAMP2 RAP1A RAP1GDS1 RAPGEF3 RAPGEF6 RAPH1 RASIP1 RASSF1 RASSF3 RASSF9 RB1CC1 RBBP7 RBM25 RBM3 RBM42 RBM6 RBM7 RBM8A RBP4 RBPJ RBPMS RBX1 RC3H2 RCHY1 RCN1 RCOR3 REEP5 RERE REXO2 RFK RGL2 RHOB RINT1 RNASEH2C RNF11 RNF111 RNF220 RNF7 RNFT1 RNPEPL1 ROCK2 ROMO1 RPL10A RPL13 RPL13A RPL23A RPL26 RPL27 RPL3 RPL31 RPL39 RPL8 RPLP1 RPN1 RPN2 RPS10 RPS14 RPS17 RPS24 RPS26 RPS28 RPS5 RPS9 RRP1 RTN3 RTN4 RUFY3 RWDD1 S100A1 S100A10 S100A11 S100A13 S100A16 S100A4 S1PR1 SAMD4A SAMD9L SAMHD1 SARAF SAT1 SCAF11 SCAND1 SCARF2 SCN1B SCP2 SDC1 SDC3 SDHA SDHC SDHD SEC11C SEC14L1 SEC31A SEC61A1 SEC61B SELENOF SELENOT SELP SENP6 SERF2 SERINC1 SERPINB9 SERPINE1 SERPINE2 SERPINF1 SERPINH1 SERTAD2 SET SETBP1 SETD5 SF1 SF3B1 SF3B5 SFPQ SFRP1 SFXN3 SGK1 SGK3 SGMS1 SH3BGRL SHANK3 SHE SIKE1 SIPA1 SIRT2 SKAP2 SKI SKIL SKP1 SLBP SLC25A36 SLC39A1 SLC3A2 SLC4A2 SLC4A4 SLC50A1 SLC66A2 SLCO3A1 SLIRP SMAD1 SMAD4 SMARCA2 SMARCC2 SMC1A SMDT1 SMG1 SMIM11 SMIM15 SMURF2 SNAP23 SNAPC5 SNCG SNRPD2 SNRPE SNRPF SNRPG SNTB2 SNU13 SNW1 SNX18 SNX6 SOCS3 SON SOST SOX13 SOX4 SP1 SP100 SP3 SPARC SPCS1 SPECC1L SPEN SPOPL SPR SPRED1 SPTAN1 SPTBN1 SPTSSA SQSTM1 SREK1 SRGAP2 SRGN SRI SRP72 SRP9 SRPK1 SRPK2 SRRM2 SRSF11 SRSF6 SSB SSBP1 SSBP2 SSBP4 SSH2 SSR1 SSR2 SSR4 SSRP1 SSU72 ST13 ST3GAL1 ST3GAL2 ST6GALNAC2 ST6GALNAC3 STAB1 STAG1 STAT3 STIM1 STK11 STK25 STRAP STRN3 STRN4 STUB1 STX12 STX4 STX5 STX7 STXBP3 SUMO2 SYNCRIP SYNE2 SYNJ2BP SYT11 TACC1 TAF15 TAGLN TAGLN2 TAMALIN TANC2 TAOK2 TAP2 TAPBP TASOR2 TBCB TCAF1 TCEA1 TCEAL9 TCF12 TCF25 TCF3 TCF4 TCP1 TEAD1 TECR TEF TEK TERF1 TET2 TGFA TGFBR2 THBD THBS1 THOC2 TIE1 TIMM17A TIMM17B TIMM44 TIMP3 TINAGL1 TKT TLN1 TM2D2 TM9SF2 TM9SF3 TM9SF4 TMBIM1 TMBIM4 TMCC1 TMCC3 TMCO1 TMED4 TMEM123 TMEM128 TMEM140 TMEM158 TMEM165 TMEM176B TMEM184B TMEM245 TMEM256 TMEM259 TMEM33 TMEM50A TMEM59 TMEM64 TMOD2 TMPO TMX3 TMX4 TNFAIP1 TNFSF10 TNFSF12 TNKS2 TNPO3 TNRC18 TNRC6A TNRC6C TNS2 TOB1 TOB2 TOLLIP TOMM22 TOMM5 TONSL TOP2B TOR1B TOX4 TPI1 TPM4 TRAF7 TRAPPC4 TRIM2 TRIM56 TRIM65 TRIP12 TRMT1 TRPS1 TRPV4 TSC22D1 TSC22D3 TSG101 TSNAX TSPAN13 TSPAN3 TSPAN4 TSPAN6 TSPAN7 TSPAN9 TTC3 TUBA1B TUBB TWIST1 U2SURP UACA UAP1 UBA1 UBA2 UBA52 UBAP2 UBAP2L UBE2E1 UBE2E3 UBE2S UBE3A UBL3 UBR4 UBR5 UBTF UGGT1 UGGT2 UHRF2 UNC50 UPF2 UQCR10 USE1 USF2 USP14 USP16 USP24 USP25 USP33 USP7 UTP11 UTRN UVRAG VAMP5 VAPA VAPB VAT1 VCP VCPIP1 VDAC1 VEZF1 VEZT VKORC1 VMP1 VPS29 VPS54 VTI1B WAC WAPL WASL WBP11 WBP4 WDFY3 WDR1 WDR26 WDR37 WIPF1 WLS WSB2 WTAP XIAP YBX1 YES1 YIPF5 YLPM1 YPEL3 YTHDF2 YTHDF3 YWHAH YWHAQ ZBTB1 ZBTB16 ZBTB38 ZC3H13 ZC3H7A ZCCHC14 ZCCHC7 ZDHHC20 ZEB2 ZFAND5 ZFAND6 ZFHX3 ZFP36 ZFYVE27 ZFYVE9 ZKSCAN3 ZMIZ1 ZMYM5 ZMYND11 ZNRF1 ZRSR2 ZWINT ZYG11B ZZEF1

Column: jci-134-173448-s017.xlsx-EC6-gene
Genes (2351): AATF ABCA1 ABCC1 ABCC9 ABCD3 ABHD14A ABHD17A ABHD17B ABHD18 ABHD2 ABI3 ACADL ACBD3 ACER2 ACKR3 ACOT2 ACOX1 ACP1 ACP3 ACSL5 ACTA2 ACTB ACTL6A ACTR10 ACTR1A ACTR6 ACVR1 ACVRL1 ACYP2 ADAM15 ADAMTS1 ADD3 ADGRE5 ADGRF5 ADH1A ADH5 ADH7 ADIPOR1 ADIPOR2 ADM ADPRH AFF4 AFTPH AGA AGFG1 AGO3 AGPAT3 AGPAT4 AGPS AGTPBP1 AGTRAP AHNAK AHSA1 AIDA AIMP1 AK1 AKAP11 AKAP9 AKT1 AKT1S1 AKTIP ALAS1 ALCAM ALDH1A1 ALDH2 ALDH3A1 ALG10B ALG11 ALOX5AP ALYREF AMIGO2 ANAPC11 ANAPC5 ANAPC7 ANGPT2 ANGPTL2 ANGPTL4 ANK2 ANKRD11 ANKRD13C ANKRD26 ANKRD44 ANKRD46 ANKRD54 ANKRD9 ANO6 ANP32A ANTKMT ANXA2 ANXA3 ANXA5 ANXA6 ANXA7 ANXA8 AOC3 AOX1 AP1AR AP1M1 AP3B1 AP3S1 APBA1 APC APLP2 APOE APTX ARAP2 ARF1 ARF4 ARF5 ARFGAP1 ARFRP1 ARGLU1 ARHGAP21 ARHGAP28 ARHGAP32 ARHGAP5 ARHGDIB ARHGEF1 ARHGEF10 ARHGEF28 ARID1A ARID1B ARID2 ARL1 ARL10 ARL14EP ARL2 ARL2BP ARL3 ARL4D ARL6 ARL6IP1 ARL6IP5 ARMC8 ARMCX1 ARMCX2 ARMCX4 ARNT ARPC2 ARPC3 ARPC5L ARPP19 ARRB1 ARRDC4 ARSK ASAP2 ASB8 ASCC3 ASL ASPN ASS1 ATAD2 ATF3 ATF6B ATG101 ATG2A ATG5 ATL2 ATL3 ATN1 ATOX1 ATP11B ATP11C ATP13A2 ATP13A3 ATP1A1 ATP1B1 ATP2A2 ATP2B1 ATP5F1A ATP5MC2 ATP5MG ATP5MK ATP6V0E1 ATP6V1B2 ATP6V1F ATP6V1G1 ATP8B1 ATP8B2 ATR ATRNL1 ATXN1 ATXN7L3B AURKAIP1 AXIN1 AZIN1 B3GAT3 B4GALT1 B4GALT5 B9D1 BABAM2 BACE2 BAG1 BAG2 BAG3 BANF1 BAX BAZ2B BBIP1 BCAR1 BCAS2 BCCIP BCL2 BCL2L1 BCL9 BCL9L BGN BHLHE41 BICC1 BIN1 BIRC2 BIRC6 BLOC1S5 BLTP3B BMP2K BMX BNIP2 BOD1 BOLA1 BOLA3 BORCS7 BORCS8 BRAP BRCC3 BRD1 BRD3 BRD4 BRD7 BRIX1 BRK1 BRWD1 BRWD3 BSDC1 BSG BST2 BTBD3 BTD BTG1 BZW2 C12orf57 C1QA C1QB C1QC C1QTNF1 C1QTNF7 C3 C4B CAAP1 CACHD1 CACNA1A CACNA2D1 CALCRL CALD1 CALHM2 CALR CAMK2N1 CAMTA2 CAPG CAPN1 CAPNS1 CAPZA1 CARD19 CARHSP1 CARS2 CASC3 CASD1 CASK CAT CAV1 CAVIN1 CAVIN2 CAVIN3 CBFA2T3 CBL CBR1 CBR3 CC2D2A CCAR2 CCDC137 CCDC28B CCDC3 CCDC34 CCDC88A CCDC9 CCDC90B CCDC91 CCL25 CCN1 CCN2 CCN4 CCN5 CCNDBP1 CCNG1 CCNT1 CCS CCT4 CCT8 CCZ1 CD151 CD164 CD200 CD24 CD248 CD2AP CD302 CD44 CD63 CDC123 CDC14B CDC23 CDC42BPA CDC42BPB CDC42EP4 CDH11 CDH13 CDH5 CDIP1 CDK11B CDK12 CDK13 CDK4 CDK6 CDKN1A CDKN1B CDKN2AIP CDO1 CDON CDR2 CDV3 CEACAM1 CEBPB CELF2 CELSR2 CEP164 CEP170 CEP57 CEP70 CERK CERS4 CERS5 CETN3 CFAP97 CFH CFL2 CGNL1 CHAD CHCHD3 CHD1 CHD6 CHD9 CHERP CHIC2 CHMP3 CHPF CHPF2 CHRAC1 CHRDL1 CHST12 CHURC1 CIAO2A CIAPIN1 CIRBP CITED2 CIZ1 CKAP4 CKAP5 CLASP1 CLASP2 CLCN4 CLDN15 CLDN5 CLDND1 CLEC14A CLEC2D CLEC3B CLIC4 CLIC5 CLINT1 CLIP1 CLK1 CLK3 CLTC CLU CMAS CMIP CMKLR1 CMTR1 CNEP1R1 CNN1 CNN2 CNOT1 CNOT12 CNOT3 CNOT6 CNP CNPY2 CNTRL COA6 COA8 COBLL1 COG2 COG4 COG6 COL14A1 COL15A1 COL18A1 COL1A1 COL4A1 COL4A2 COL4A4 COL4A5 COL4A6 COL5A1 COL5A2 COL6A2 COL6A3 COLEC12 COMMD6 COMMD7 COMMD8 COMP COPB1 COPB2 COPS4 COPS5 COPS6 COPS7A COPS9 COPZ2 COQ10B COQ5 CORO1B COX6B2 COX7B COXFA4 COXFA4L2 CPD CPOX CPPED1 CPSF2 CPXM2 CRACR2B CREB3L1 CREB5 CREBZF CREG1 CRELD1 CRELD2 CRIP2 CRLF3 CRY1 CRY2 CSGALNACT1 CSNK1A1 CSNK1G2 CSNK2A1 CSNK2A2 CSRNP1 CSRP1 CSRP2 CST3 CSTB CTBP1 CTCF CTDSPL2 CTHRC1 CTNNA1 CTNNBIP1 CTNND1 CTR9 CTSC CTSH CTSK CTSL CTSO CUEDC1 CUL5 CUTA CUTC CWC15 CX3CL1 CXCL12 CYB561 CYB5R1 CYTH3 CYTL1 DAG1 DALRD3 DARS1 DAZAP1 DBI DBP DCAF7 DCLRE1A DCN DCTN6 DCUN1D1 DCUN1D2 DCUN1D5 DCXR DDAH2 DDB1 DDIT4L DDOST DDR1 DDR2 DDX21 DDX27 DDX39A DDX47 DDX54 DECR1 DENND1A DEPTOR DERL2 DGKB DGKZ DHRS7 DHX15 DIAPH2 DIMT1 DIO2 DIS3 DLC1 DLG1 DLG5 DLL1 DLL4 DLX5 DMD DMTF1 DMWD DNAJA1 DNAJB11 DNAJB14 DNAJB4 DNAJB9 DNAJC1 DNAJC10 DNAJC19 DNAJC24 DNAJC3 DOCK1 DOCK9 DOHH DPF2 DPH3 DPH5 DPT DPY19L1 DPYSL3 DROSHA DST DSTN DTNA DTYMK DUSP1 DUSP11 DUSP6 DUT DVL1 DYNC1H1 DYNC1I2 DYNC1LI2 DYNC2H1 DYNC2LI1 DYNLL1 DYNLRB1 DYRK1A E2F6 EBF1 EBNA1BP2 EBP EBPL ECH1 ECHS1 ECM2 EDEM1 EDN1 EDNRA EEF1A1 EEF1D EEF1G EEF2 EEF2K EEIG2 EFHD2 EFNB2 EFR3A EFTUD2 EGFL7 EHD1 EHD4 EIF2B5 EIF3B EIF3C EIF3F EIF3I EIF3L EIF4A1 EIF4E2 EIF4E3 EIF4EBP1 EIF4EBP2 EIF5 ELAVL1 ELF1 ELK3 ELMO1 ELMOD2 ELN ELOVL1 EMB EMC10 EMC4 EMC7 EMC8 EMCN EMD EMG1 EMILIN1 EML4 EMP2 EMP3 ENAH ENDOD1 ENG ENPP1 ENPP4 ENSA EP300 EPAS1 EPHA3 EPHA4 EPHB4 EPHX2 EPN1 EPN2 EPRS1 EPS15 EPS8 ERAP1 ERC1 ERCC4 ERCC6L2 ERF ERG ERGIC1 ERGIC3 ERH ERLEC1 ERO1A ERP29 ESAM ESF1 ESR1 ETF1 ETFB ETS2 ETV1 EVA1B EVI5 EVL EWSR1 EXOC1 EXOC5 EXOC6B EXOC7 EXOSC10 EXOSC7 F2R F3 FABP4 FAM107A FAM107B FAM110B FAM120B FAM124A FAM131A FAM133B FAM13B FAM162A FAM168A FAM168B FAM171A1 FAM174A FAM204A FAM20A FAM32A FAM76B FANCF FAR1 FAS FAT1 FBL FBLN2 FBLN5 FBLN7 FBN1 FBXL14 FBXL17 FBXL18 FBXL3 FBXO30 FBXO33 FBXO46 FBXO6 FBXO7 FBXO8 FBXO9 FCER1G FCGRT FER FERMT2 FEZ1 FGD5 FGF1 FGFR1 FGFR2 FGFR3 FHL1 FIBIN FKBP1B FKBP4 FKBP9 FKTN FLI1 FLII FLNA FLNB FLNC FLOT2 FLRT2 FLT1 FLT3LG FMNL2 FMO1 FMO2 FMO5 FMOD FN1 FNBP1 FNBP1L FOSL2 FOXC2 FOXD1 FOXN3 FPGT FRG1 FRMD4B FRMD5 FRS2 FRY FRYL FRZB FST FSTL1 FSTL3 FTH1 FTSJ3 FUBP1 FXYD1 FYRD1 FZD1 FZD8 G0S2 G3BP1 G3BP2 GABBR1 GABPB1 GABPB2 GADD45B GADD45G GALK1 GALNT15 GALNT7 GAMT GAS1 GAS6 GATA3 GATA6 GATAD2A GATD1 GBF1 GBP3 GBP7 GCC1 GCFC2 GCN1 GCNT1 GDA GDE1 GDF10 GDI1 GEM GFM1 GFPT1 GHITM GHR GID4 GIMAP4 GINS4 GIT2 GJA4 GLMP GLRX2 GLUD1 GMFB GMPPB GMPR GMPR2 GNA11 GNAI2 GNAQ GNG5 GOLGA1 GOLIM4 GOLM1 GOT2 GPALPP1 GPBP1 GPBP1L1 GPC1 GPC3 GPM6B GPN1 GPRC5A GPRIN3 GPS2 GPSM1 GPSM2 GPX1 GPX3 GPX4 GRAMD1A GRB2 GRIA3 GRINA GSN GSTM5 GSTT1 GTF2E2 GTF2H3 GTF2H5 GTF3C3 GTF3C6 GTPBP10 GUF1 GUSB GXYLT2 GYPC H1-0 H1-2 H2AJ H2AZ1 H3-3B HACD1 HADH HADHA HAUS2 HBEGF HBP1 HCFC1R1 HDGFL3 HEATR6 HECA HECTD2 HEG1 HELZ HEPH HERC1 HERC6 HERPUD1 HES1 HEXA HEYL HHIP HIBADH HIF1A HINT2 HIP1R HIPK1 HIPK3 HIRA HIVEP2 HLF HLX HMGB1 HMGB2 HMGB3 HMGCS1 HMGCS2 HMGN1 HNRNPA0 HNRNPA1 HNRNPD HNRNPL HNRNPLL HNRNPM HNRNPUL2 HOOK3 HOXA3 HOXA7 HOXB2 HOXB7 HOXB9 HPRT1 HPS3 HPS4 HPS5 HSD11B1 HSD17B10 HSD17B11 HSP90AB1 HSP90B1 HSPA12B HSPA1A HSPA1B HSPA2 HSPA4 HSPA5 HSPA8 HSPA9 HSPB1 HSPB2 HSPB7 HSPD1 HSPE1 HTT HUWE1 HYAL2 HYCC2 HYPK IAH1 IBTK ICAM2 ICE1 ICOSLG ID1 ID2 IDS IER5 IFI35 IFIT1 IFT20 IFT22 IFT74 IGF1R IGF2 IGF2R IGFBP4 IGFBP6 IGFBP7 IK IL15RA IL6ST ILF2 ILK IMPDH2 INF2 ING3 INHBA INO80D INPPL1 INSIG2 INSR INTS1 INTS10 INTS13 INTS2 INTS6L INVS IPO11 IQSEC1 IRAG1 IRF2 IRF2BP2 IRF9 IRS1 ISCU ISLR IST1 ITFG1 ITGA3 ITGA5 ITGA8 ITGA9 ITGAV ITGB4 ITGBL1 ITIH5 ITPR2 ITPRID2 ITPRIPL2 JAM3 JARID2 JMJD1C JOSD2 JPH2 JPT1 JUN JUNB JUP KANSL3 KAT6A KATNBL1 KCMF1 KCNB1 KCNJ8 KCNMA1 KCNT2 KCTD12 KCTD3 KDELR1 KDELR2 KDM3A KDM7A KEAP1 KHDRBS3 KHNYN KIF13B KIF1B KIF26A KIF26B KLC1 KLF10 KLF11 KLF2 KLF3 KLF4 KLHDC2 KLHDC8B KLHL12 KLHL13 KLHL24 KLHL26 KLHL4 KLHL5 KLK10 KLK8 KMT2E KRT18 KRTCAP2 LACTB2 LAMA2 LAMC3 LAMP2 LAMTOR5 LARP7 LARS2 LAS1L LASP1 LATS2 LBR LCOR LDHA LDLRAP1 LEMD2 LEPROTL1 LGALS1 LGALSL LGMN LGR6 LHFPL6 LIG3 LIMCH1 LIMD1 LIMS1 LITAF LIX1L LLPH LMBR1 LMBR1L LMBRD1 LMNA LMNB1 LMO1 LMO2 LMO7 LMOD1 LONP2 LOX LOXL3 LPCAT2 LPL LPP LRBA LRCH3 LRIG1 LRP5 LRP6 LRRC17 LRRC42 LRRC49 LRRC59 LRRFIP1 LSM4 LSM8 LSR LTBP1 LTBP2 LTBP3 LTBR LTN1 LTV1 LUZP1 LY6E LY6S LYNX1 LZTFL1 LZTR1 LZTS2 MACO1 MAF MAFG MAGED2 MAGEH1 MAGI1 MAGI3 MAK16 MALSU1 MAN1C1 MAN2A1 MANF MAP1B MAP1LC3A MAP1LC3B MAP2K4 MAP3K1 MAP3K4 MAP4K4 MAPK14 MAPK6 MAPRE1 MARCHF2 MARCHF5 MARCHF6 MARCKSL1 MARK2 MAST3 MAST4 MATN2 MAZ MBD1 MBD3 MBTD1 MCAM MCEE MCM6 MCMBP MCTS1 MDFIC MDM2 MDM4 ME1 MEA1 MECP2 MED13L MED17 MED21 MED25 MED30 MED31 MED9 MEF2C MEGF8 MESD METTL1 METTL21A METTL25B MFAP2 MFAP4 MFGE8 MFSD12 MFSD6 MGA MGAT1 MGAT5 MGRN1 MGST1 MIA2 MICAL2 MICALL1 MIDN MIER1 MIF4GD MIMS1 MINDY3 MINPP1 MITF MKLN1 MKNK2 MKRN2 MLF2 MLKL MLLT10 MLLT3 MLLT6 MLST8 MMADHC MMP2 MMRN2 MMUT MNAT1 MNT MOB1B MOGS MORC4 MORF4L2 MPDZ MPHOSPH8 MPLKIP MPP1 MPRIP MRGBP MRPL1 MRPL11 MRPL13 MRPL14 MRPL17 MRPL19 MRPL2 MRPL24 MRPL27 MRPL30 MRPL33 MRPL35 MRPL36 MRPL39 MRPL42 MRPL43 MRPL44 MRPL45 MRPL47 MRPL48 MRPL54 MRPL58 MRPL9 MRPS10 MRPS17 MRPS23 MRTO4 MSANTD4 MSH3 MSI2 MSL2 MSL3 MSMO1 MSRB1 MSRB2 MSRB3 MTA1 MTA2 MTERF3 MTFR1L MTHFD2L MTMR11 MTMR2 MTPAP MTSS1 MTUS1 MTX1 MUSTN1 MYBBP1A MYCBP2 MYCT1 MYH11 MYH9 MYL9 MYLIP MYO1C MYO1E MYOM1 N4BP1 NAA10 NAA38 NAA50 NAAA NAALAD2 NAALADL2 NAB2 NADK NAF1 NAGK NAP1L3 NARS1 NBEA NCAM1 NCBP1 NCBP3 NCEH1 NCK1 NCKAP1 NCLN NCOA1 NCOA3 NDE1 NDN NDRG2 NDRG4 NDUFA1 NDUFA10 NDUFA12 NDUFA5 NDUFAF2 NDUFB10 NDUFB6 NDUFB7 NDUFB9 NDUFC2 NDUFS2 NDUFS4 NDUFV2 NEDD4 NEK9 NET1 NF1 NFE2L1 NFKBIA NFYC NHERF2 NHP2 NHSL2 NIBAN1 NIFK NIPA1 NIPSNAP2 NKTR NLK NMI NMT1 NOD1 NOL11 NOL12 NOM1 NOS3 NOTCH1 NPC1 NPM3 NPR1 NPTN NPTXR NQO2 NR1D1 NR2F2 NR4A1 NR4A2 NREP NT5C3A NT5C3B NTAN1 NTN4 NTRK3 NUAK1 NUB1 NUCLEOLIN NUDCD3 NUDT13 NUDT16L1 NUDT19 NUDT4 NUMBL NUP160 NUP54 NUP93 NXF1 NXN NXNL2 NXT1 OAF OBI1 OGFRL1 OGN OLFM1 ORAI3 ORC4 ORMDL2 OSMR OSR1 OST4 OSTC OSTM1 OXSR1 P2RX4 P2RY6 P3H1 P4HA1 P4HA2 PABPN1 PACS1 PAFAH1B1 PAFAH1B2 PAICS PALD1 PALMD PALS1 PAM PAN3 PANK2 PAPSS1 PARD3 PARD3B PARD6A PARG PARK7 PARM1 PARP4 PATL1 PAXIP1 PCBD2 PCBP1 PCBP4 PCDH7 PCDH9 PCGF2 PCMTD2 PCNP PCNX3 PCOLCE2 PCYOX1 PCYT1A PDCD10 PDCD6 PDCD7 PDE4A PDE4DIP PDGFRB PDGFRL PDIA3 PDIA5 PDIA6 PDK3 PDLIM2 PDLIM5 PDLIM7 PDPK1 PDZRN3 PEF1 PEG3 PELI1 PER3 PES1 PEX11B PEX5L PF4 PFDN1 PFDN4 PFKFB3 PFKL PFKP PGAM1 PGAP1 PGM3 PGP PGRMC1 PHAX PHF12 PHF14 PHF2 PHF20 PHF23 PHF6 PHKA1 PHLDA1 PHLDA3 PHLPP2 PHYKPL PI15 PI16 PICK1 PIEZO1 PIGF PIGK PIGQ PIGS PIK3C2A PIK3C2B PIK3R1 PIKFYVE PIM3 PIP5K1C PITPNA PITPNB PKD2 PKDCC PKIA PKM PKN2 PKN3 PKNOX1 PLA2G4A PLA2G5 PLAA PLAAT3 PLAGL1 PLAT PLBD2 PLCB4 PLCD3 PLCG2 PLD1 PLD3 PLEK2 PLEKHA3 PLEKHG5 PLGRKT PLIN4 PLOD2 PLP2 PLPBP PLSCR2 PLSCR4 PLTP PLXNB2 PLXND1 PMEPA1 PMM1 PMM2 PMPCB PNO1 PNPLA8 POC5 PODXL POFUT2 POFUT4 POGK POLDIP2 POLE4 POLR2A POLR2H POLR2J POLR3A POM121 PON2 POSTN PPA1 PPAT PPDPF PPIC PPID PPIE PPIG PPIL2 PPIL4 PPM1H PPP1R10 PPP1R11 PPP1R12A PPP1R12B PPP1R14A PPP1R15A PPP1R15B PPP1R16B PPP2CB PPP2R1A PPP2R5B PPP3R1 PPP6C PRDX1 PRDX3 PRELID3B PREX2 PRKAB2 PRKAG1 PRKAR1A PRKCZ PRKD3 PRKDC PRKRA PRMT1 PRMT2 PROCR PROS1 PRP4K PRPSAP1 PRR12 PRR15 PRRC1 PRRG2 PRRG3 PRRT4 PSD3 PSEN1 PSMA1 PSMA2 PSMA6 PSMA7 PSMB1 PSMB10 PSMB2 PSMB3 PSMC1 PSMC6 PSMD12 PSME1 PSME4 PSMF1 PSTK PTDSS2 PTGES3 PTGFRN PTGS1 PTK2 PTP4A3 PTPN14 PTPN2 PTPRB PTPRG PTPRJ PTPRK PTPRM PTPRR PTPRZ1 PTTG1 PUM1 PURB PWWP2A PXK PXYLP1 PYGO2 QDPR QKI QPCT QSER1 R3HDM2 R3HDM4 RAB22A RAB34 RAB3GAP1 RAB5A RAB5B RAB5C RAB6B RAB8A RAB9A RABAC1 RABGGTB RABIF RACK1 RAD23A RAD23B RAD51D RAI1 RAI14 RALGAPA1 RAMAC RAMP1 RAMP2 RANBP1 RANBP6 RAP1GDS1 RAP2B RAPGEF6 RARA RARG RASA3 RASIP1 RASL11B RBBP6 RBBP8 RBBP9 RBM12 RBM19 RBM25 RBM27 RBM3 RBM4B RBMS3 RBMX RBP1 RBP4 RBX1 RCAN3 RCCD1 RCHY1 RCN1 RCN3 RDM1 RDX RECK RELB REST RFK RFLNB RFTN2 RFX7 RGS5 RGS7BP RHBDF1 RHEB RHOB RHOBTB1 RHOBTB3 RIC1 RIGI RIN2 RLIM RMND1 RNASE4 RNASEH2C RNF11 RNF111 RNF115 RNF126 RNF141 RNF145 RNF169 RNF19A RNF20 RNF220 RNF4 RNF6 RNPEPL1 ROCK2 ROMO1 RPA3 RPE RPL10 RPL12 RPL13A RPL14 RPL18 RPL19 RPL21 RPL29 RPL35 RPL39 RPL4 RPL41 RPL6 RPL7 RPL7A RPL8 RPLP0 RPS15A RPS17 RPS19 RPS26 RPS27 RPS27A RPS27L RPS3 RPS6KA3 RPS6KA4 RPS6KA5 RPS9 RPSA RRAD RRAS RRS1 RSL1D1 RSPO3 RSPRY1 RTCA RTN1 RTN4 RUFY2 RUNDC1 RXRA S100A11 S100A13 S100A4 S100A6 S100B S1PR1 SACS SAFB SAFB2 SAMD12 SAMD4A SAMD4B SAP30L SAR1A SARDH SBF1 SBF2 SCAF4 SCAND1 SCARA5 SCARB2 SCD SCP2 SCPEP1 SCX SDC2 SDC4 SDCBP SDHAF4 SDHD SEC22A SEC22B SEC23A SEC61B SECISBP2L SELENON SELENOP SELENOW SELP SEMA5A SEMA6D SENP1 SENP2 SENP6 SEPTIN10 SERBP1 SERF2 SERPINB9 SERPINE1 SERPINE2 SERPINF1 SERPINH1 SERPINI1 SERTAD2 SESN1 SET SETD3 SETDB1 SF3B6 SFPQ SFR1 SFRP1 SFRP2 SFRP4 SFSWAP SFT2D1 SGCE SGK1 SH3BGRL SH3D19 SH3PXD2A SH3RF1 SHC2 SHE SHISA4 SHISA5 SIAE SIAH2 SIK1 SIK3 SIKE1 SIN3B SIRAL1 SIRPA SKI SKP1 SLAIN2 SLBP SLC12A6 SLC16A9 SLC20A1 SLC22A15 SLC22A17 SLC25A23 SLC25A36 SLC25A39 SLC25A5 SLC35A1 SLC35A2 SLC35E1 SLC35E4 SLC35H1 SLC38A10 SLC38A6 SLC38A7 SLC38A9 SLC39A1 SLC39A10 SLC39A13 SLC3A2 SLC41A1 SLC45A4 SLC4A1AP SLC4A2 SLC4A7 SLC50A1 SLC5A3 SLC6A6 SLC71A2 SLC7A1 SLC7A7 SLC9A8 SLF2 SLFN5 SLIT2 SLIT3 SMAD2 SMAD7 SMAP2 SMARCA2 SMARCA4 SMARCAD1 SMARCB1 SMARCC2 SMARCD2 SMARCD3 SMC4 SMC5 SMC6 SMCO4 SMCR8 SMDT1 SMG5 SMG6 SMG9 SMIM7 SMNDC1 SMOC2 SMTN SMURF1 SMYD3 SNAI1 SNAPIN SNED1 SNRNP40 SNRPA SNRPA1 SNRPB SNRPD1 SNRPD3 SNRPE SNUPN SNW1 SNX15 SNX16 SNX21 SNX27 SNX3 SNX30 SOCS3 SOD1 SOST SOX18 SOX4 SOX9 SP100 SP110 SP140 SPAG9 SPARC SPCS1 SPEG SPG21 SPICE1 SPNS1 SPON1 SPOPL SPP1 SPSB2 SPTBN1 SPTLC2 SRBD1 SRCAP SREBF2 SREK1IP1 SRGN SRP72 SRP9 SRPRA SRPX2 SRRT SRSF11 SRSF2 SRSF3 SRSF4 SRSF5 SS18 SSBP1 SSBP2 SSBP3 SSBP4 SSH1 SSR2 SSU72 SSX2IP ST3GAL1 ST3GAL4 ST3GAL5 ST3GAL6 STAB1 STAG2 STAM STARD13 STAT5A STAU1 STAU2 STBD1 STIM1 STIP1 STK17B STK38L STK39 STMN2 STRBP STT3A STX2 STX5 STXBP6 SUB1 SUDS3 SULF1 SULF2 SUMO3 SUN1 SUN2 SURF1 SUSD5 SUSD6 SVEP1 SVIL SVIP SWT1 SYAP1 SYDE2 SYNE2 SYNPO SYNPO2 SYNRG SYPL1 SYT11 SYT7 TAB2 TACC1 TACC2 TAF11 TAF15 TAF1D TAF5 TAGLN TAMALIN TANC2 TAOK2 TASOR TAX1BP1 TBC1D1 TBC1D17 TBCB TBCC TBKBP1 TBL1X TBL1XR1 TBPL1 TCEA3 TCEAL1 TCEAL3 TCF12 TCF20 TCF3 TCF7L1 TCN2 TCOF1 TDG TDRD7 TEAD3 TECR TEF TEK TENT5A TENT5C TERF1 TERF2IP TET1 TEX264 TFDP2 TFIP11 TFPI TGFB1I1 TGFBI TGFBR1 TGFBR2 THAP11 THAP12 THAP3 THBD THBS1 THOC1 THSD4 TIA1 TIE1 TIGD2 TIMM13 TIMM44 TIMP2 TINAGL1 TJP1 TLE1 TLK1 TLN2 TM2D1 TM2D2 TM4SF1 TM6SF1 TM9SF3 TMBIM1 TMBIM4 TMBIM6 TMC6 TMED1 TMED4 TMEFF2 TMEM106B TMEM126A TMEM135 TMEM138 TMEM147 TMEM150A TMEM154 TMEM165 TMEM167A TMEM183A TMEM184B TMEM203 TMEM214 TMEM238 TMEM245 TMEM255B TMEM258 TMEM260 TMEM263 TMEM41A TMEM44 TMEM70 TMEM87B TMEM94 TMOD2 TMOD3 TMPO TMSB10 TMSB4X TMX1 TMX2 TMX3 TNFRSF11B TNFRSF12A TNFSF10 TNFSF13B TNPO3 TNRC6A TNRC6B TNS1 TNXB TOB2 TOMM20 TOMM5 TONSL TOPBP1 TOPORS TOR1B TOR3A TP53 TPCN1 TPD52 TPGS1 TPM1 TPM2 TPP2 TRA2A TRA2B TRAF5 TRAPPC3 TRAPPC9 TRIB1 TRIM11 TRIM24 TRIM26 TRIM27 TRIM33 TRIM44 TRIM65 TRIP11 TRMT1 TRMT112 TRMT13 TRNAU1AP TRNT1 TRPC1 TRPC4AP TRPS1 TRPV4 TSC1 TSC22D3 TSEN15 TSG101 TSLIG3A TSPAN5 TSPAN6 TSPAN9 TSPYL1 TSSC4 TTBK2 TTC1 TTC23 TUBA1A TUBB6 TUBGCP2 TUBGCP4 TUBGCP5 TUSC3 TUT4 TWIST1 TXNDC11 TXNDC15 TXNDC5 TXNL1 TXNL4A TYROBP U2AF1 U2SURP UACA UAP1 UBAP2L UBB UBC UBE2D3 UBE2E3 UBE2I UBE2J1 UBE2J2 UBE2O UBE2Q2 UBE2V2 UBE4A UBL5 UBN1 UBTD2 UBTF UBXN1 UBXN6 UBXN7 UCHL5 UFC1 UFD1 UFM1 UFSP2 UGDH UHRF2 UNC45B UNC50 UPF1 UPF2 UQCC5 UQCR10 UQCRC1 UQCRFS1 USE1 USF3 USP1 USP14 USP16 USP3 USP36 USP37 USP39 USP4 USP40 USP46 USP54 USP9X UVRAG VAMP5 VAPA VASN VASP VAT1 VCAM1 VCAN VEGFA VEGFD VEZT VIPR1 VKORC1 VMA21 VMP1 VPS13D VPS35 VPS37B VPS41 VPS4A VPS52 VSIR VTI1B VWA5A WAPL WASF2 WASL WBP1 WBP11 WBP1L WBP2 WBP4 WDFY1 WDR75 WDR77 WDR82 WDR83OS WDSUB1 WDTC1 WFDC1 WSB2 WTIP WWP2 XPO7 XPR1 XRN1 XRN2 XYLT2 YAF2 YAP1 YBX3 YES1 YIF1B YIPF1 YIPF3 YIPF5 YIPF6 YOD1 YPEL3 YTHDC1 YTHDC2 YTHDF3 YWHAE YWHAG ZBTB1 ZBTB4 ZBTB7A ZC3H11A ZC3H13 ZC3H15 ZC3H18 ZC3H6 ZCCHC7 ZDHHC3 ZDHHC4 ZER1 ZFAND6 ZFC3H1 ZFP36 ZFP37 ZFP91 ZFPM2 ZFR ZFTRAF1 ZFYVE27 ZFYVE9 ZMIZ2 ZMYND11 ZMYND8 ZNF106 ZNF260 ZNFX1 ZPR1 ZYX
